Paper: PMC11754546
Source: Rummagene, which extracts columns of genes from supplementary tables. Genes are given as human symbols even where the study used another organism, and not in the table's order.

Column: 40635_2024_Article_708.nxml-Table_1-Variable
Genes (6): IL4, IL10, IL17A, IL6R, IL6, IL2
